Paper: PMC8745205
Gene lists read by software from the paper's tables and supplementary files (Rummagene). Names were converted to human gene symbols, whatever the organism studied; row order is not kept.

Column: ijms-23-00397.nxml--Name
Caption: for each node. The associated annotated biological function for each cytokine is summarised in **Table 1**  Biological annotation for cytokines and chemokinesIL1BIL1RNIL2IL4IL5IL6IL7CXCL8IL9IL10IL12AIL13IL15IL17ACCL11FGF2CSF3CSF2IFNGCXCL10CCL2CCL3CCL4L1PDGFBCCL5TNFVEGFA
Genes (15): IL9, IL6, IL15, PDGFB, IL5, IL7, CCL2, IL4, IL17A, VEGFA, CXCL10, CCL5, IL13, IL2, IL10

Column: ijms-23-00397.nxml--Gene
Genes (27): CCL3, IL4, VEGFA, IL15, IL5, CXCL8, CSF3, IL7, CCL5, IL13, TNF, FGF2, IL1RN, CXCL10, IL9, CSF2, CCL2, PDGFB, CCL4L1, IL1B, CCL11, IL6, IL10, IL12A, IL17A, IL2, IFNG
